Paper: PMC3053220
Source: Rummagene, which extracts columns of genes from supplementary tables. Genes are given as human symbols even where the study used another organism, and not in the table's order.

Column: 1472-6807-11-12.nxml--Putative_Upstream_Kinaseb
Caption: analysis, NetPhosK [42] and NetPhos [43] databases were used to predict phosphorylation sites (Table **1**)  Prediction of putative phosphorylation sites in human Nek6PKACdc2PKCCKIIDNAPKATMCKIGSK3CDK5Cdk5EGFRp38MAPK
Genes (7): ATM, CDK5, CHKA, CSNK2A1, EGFR, PRKDC, PRRT2
